Gene lists read by software from the paper's tables and supplementary files (Rummagene). Names were converted to human gene symbols, whatever the organism studied; row order is not kept.

Genes (13): AMHR2, AR, ATRX, CBX2, CYP11A1, CYP17A1, DMRT1, DMRT2, GATA4, NR0B1, SRD5A2, SRY, ZFPM2
Column: v1.xml-Table_2-Gene

Paper: PMC4052834
